Paper: PMC3195886
Source: Rummagene, which extracts columns of genes from supplementary tables. Genes are given as human symbols even where the study used another organism, and not in the table's order.

Column: v1.xml-Table_1-Symbol
Genes (75): ACP5, AIFM1, AKR1B1, ALDH1A1, ANP32E, AP3B1, ARRB1, ASAH1, ASNS, ATP12A, ATP6V1B1, ATP6V1H, BIN1, BTF3, CAP1, CD44, CD68, CD93, CNBP, CRIP1, CYBA, DYNLT3, EFHD1, ENO3, FABP5, GC, GNB2, GRB2, H1-5, H2AJ, H3-5, HNRNPH3, ITGB2, ITIH2, KRT9, KYNU, MTCH2, NAMPT, NAP1L4, NCF2, NDRG1, NDUFB10, NOP58, NPC2, NUP210, PLAC8, PLAUR, PNP, PPP1CA, PSMC6, PTPA, RAB1A, RAB21, RPL22, RPL26, RTN4, SASH3, SDCBP, SERPINB10, SERPIND1, SERPINF2, SIRPA, SIRT2, SLC27A3, SLC4A2, SNRPF, SOD2, THBS1, TRAP1, TUBA4B, TXN, TXNDC5, UFM1, VCL, YBX3
